Paper: PMC6954841
Source: Rummagene, which extracts columns of genes from supplementary tables. Genes are given as human symbols even where the study used another organism, and not in the table's order.

Column: ott-13-95.nxml--Gene
Caption: for the 14 genes were calculated by univariate Cox regression from the CGGA dataset (**Table 1**)  The HR and p values of 14 GenesMTMR14LENG9P4HBTCIRG1HSPA5DRAM1CTSDS100A8CCL2MSTNUBQLN4PHYHIPRRAGBZKSCAN3
Genes (14): CCL2, MSTN, DRAM1, CTSD, PHYHIP, P4HB, S100A8, UBQLN4, TCIRG1, LENG9, ZKSCAN3, RRAGB, MTMR14, HSPA5
